Paper: PMC9776897
Source: Rummagene, which extracts columns of genes from supplementary tables. Genes are given as human symbols even where the study used another organism, and not in the table's order.

Column: diagnostics-12-03129.nxml--Primary_Antibody; diagnostics-12-03129.nxml--Unnamed_0; diagnostics-12-03129.nxml--Antibodies
Caption: Figure 2. The Allred scores are statistically analyzed in Table 3, Table 4 and **Table 5**  Immunohistochemical features of carcinomas among four subgroupsGCDFP-15CGASYPCD56ARERPgRHER2Ki-67
Genes (6): AR CGA ERBB2 NCAM1 PIP SYP
